Paper: PMC11392820
Source: Rummagene, which extracts columns of genes from supplementary tables. Genes are given as human symbols even where the study used another organism, and not in the table's order.

Column: 41556_2024_1475_MOESM3_ESM.xlsx-Supplementary_Table_5-Supplementary_Table_5_Expression_level_of_5hmC-sensitive_embryonic_genes_n_691_related_to_Figure_4
Genes (420): HOXB6 HOATZ IRF4 IGFL2 SSH2 ITGAM FGA SLC12A6 HEATR4 PAX6 NXF1 EXD1 ZNF296 TCEAL7 HID1 LIPH UBE2V1 AGBL3 CXCL10 ANKRD55 E2F3 DNAI3 CFAP91 PSMC1 KDM4E ZNF132 EDNRA RTL8B SH2D1A ITPRIPL2 SLC22A31 S100A14 TFPI2 TTC12 HNRNPCL2 LRGUK EVA1A LRRC34 SLC35C1 RNF183 SMS FAM227B TNFRSF12A CFAP45 TUFT1 DLK2 SLC34A2 SMIM40 EPHA7 ASCL1 RAB34 SNRNP48 TTR FAM90A1 GABRQ SPATA31H1 ZNF575 SPIN2B FRG2B RBSN KLF18 KAT5 HOXC9 REEP4 SPEGNB ZNF554 IFITM1 MEN1 CSTA CTSS PPP1R2C DMRT1 RHOBTB1 NUDT10 PLA2G6 HPSE VAMP1 COPG1 MT1A TRIM64B ZNF878 LGALS7B MBD3L4 NUP62CL PBX2 ADGRF3 ELOA2 RABEP2 DAPK3 DLX5 PROX1 NGEF DLX2 PRAMEF12 TPRX1 ANKS4B DPYSL2 DYSF SPATS2L F12 PAGE1 NEK11 TESK2 PDLIM5 RBBP6 SRARP MOV10L1 C8orf89 CD274 HMOX2 SHANK2 ASTN2 DYDC2 ARL9 SPMAP2L ZNF705G PRCP USP29 MLPH STPG4 PRAMEF1 RHOD DGKB C19orf73 CD164L2 SFR1 MTOR HS3ST6 IRF7 CXCR4 PWWP3B FMO4 MAF LBHD1 DEFB126 SNRPF FAM50B CDKN1B SPATA6L INO80E NOSTRIN TMEM150B ROGDI CPLX1 ACOT6 VIL1 HOXC6 ZNF705A GALP SHROOM1 C6orf58 FAIM2 CDNF GSTA4 TIGD4 CCDC192 NPIPB11 ASAH2 C4orf46 ACSM3 FBRS SNCA KRABD2 TUBA3C ZNF189 ABCC6 CFAP57 SLC29A2 SELENOP C11orf91 DPY19L3 SNPH IL2RA GPC4 ZNHIT2 FCER1G HIGD2B SPMIP8 NUAK2 HBZ SOX21 NFKBIZ BIRC3 GYG2 ALDOA PCDH9 SEMA4G HNRNPCL1 ZNF679 BBS5 WDR38 ZSCAN5C TRAPPC14 CARD6 TRAPPC12 SPRY4 SCAP RAD21L1 SVIL SPAG8 CRIP1 DUSP1 TNNC2 PITPNM1 GAK SLC22A16 YBX2 KLHDC4 PTPN18 ID4 ATP6V0D1 GBA3 GABRA5 STC2 ACOT12 MYLK3 RIPPLY2 APOBEC3G CLDND2 FABP6 HNRNPUL2 SLC6A3 CCDC74A TAMALIN MISP3 FAM43A RNF128 NCALD LSMEM2 TTC38 TMEM8B IFI27 SGCD TRAPPC9 NMT2 RFPL4B MEPCE NQO1 C12orf56 SMARCA1 KATNAL2 ALKAL1 CLIC3 TRIM26 PPEF2 FARP2 SBF1 TNF MAGED1 MPZL2 EEF1A2 SIRT5 CPNE8 SHISA3 GALNT12 LRCH4 LACRT ZNF641 CALCB DNAJC11 FCHSD1 HOXC10 STARD10 TRIM51 DDX11 ALOX5AP KIAA0040 RIMS1 ADGRE1 DDTL RFPL4A CEP131 LEUTX HOPX DNAJA4 DCAF12L1 GFOD1 PKNOX2 CCDC107 LXN KASH5 TLE2 CTRB1 TBC1D1 PRAMEF15 ZNF524 APOBEC3F CST8 NAT1 DLX1 ENTREP3 PAGR1 AQP6 NFIB PGM1 COX6B2 CD40 HOXB5 FAM9A KCNE2 ZSCAN22 TCEAL1 FHL1 JAML CHST7 CDA MBD3L5 HDC ZKSCAN2 DLST CT47B1 HAND2 FOXD1 RND1 CACNG7 TRPM5 ABCA3 KIFC1 APOD TRIML1 RSPH9 SMPD3 DYNAP GDF15 CFAP300 PCDH10 GABRA1 NMI PABPC3 KLB TRIM49C S100A13 ANKMY2 MBD3L3 TRIM64C MAFB GCNT1 VAMP2 PCP4 NEUROG2 ZNF490 S1PR1 ADTRP MLKL MFSD11 ANXA2R TBC1D19 TRIM49 TBX1 SAXO2 C2CD4B HRC TRIM48 RFPL2 LRRC45 MALT1 SH3BGRL RFPL4AL1 TP53TG3D ACTG2 PHOX2B RBMS2 ANKEF1 CD163L1 CALCOCO1 CCER2 TSPAN16 JUNB DDIT4L PGF PFDN6 ZIC3 FAM180B EFNA1 ACTMAP TEX46 HOXA11 TAC1 GFI1 IFITM3 SH3BP1 ZNF667 PRAMEF2 NR4A2 GCM1 TIGD6 SGSM3 OSBPL5 DYNLT2 CRYAB CRABP2 DCAF16 SEMA6C NEDD9 UCKL1 ZNF653 CITED1 LGI1 MVD PPP1R37 ELMO2 NEFL SPANXN5 FLVCR1 HES1 KPTN CCNA1 LAMA4 LRRIQ4 HERC6 LRRTM4 NUPR1 SRSF8 BCL2L11 CT83 ABRACL NXPH4 MMP9 EPOR PCDH8

Column: 41556_2024_1475_MOESM3_ESM.xlsx-Supplementary_Table_8-Supplementary_Table_8_Expression_level_of_activated_genes_with_ectopically_generated_hyper_hmDMRs_n_342_related_to_Figure_5
Genes (245): PREX2 BCL9 SYT13 ZDHHC21 FGF1 APOB ZCCHC4 MMP24 EPS15L1 RAMP3 CD300E MS4A8 TACC2 TFF3 NPIPA8 AADACL3 TNS4 OTOP1 C14orf132 MRGPRX2 SH3TC2 GAREM1 CLINT1 NIBAN1 SORBS1 CYSLTR2 CRACR2A PLCB4 ACVR1 RAET1E C10orf67 EXOC2 TMEM177 NEDD9 SERPINB1 CIDEC TRIB1 TRDMT1 C8orf89 ARL4A B3GNT5 TCF23 TNFAIP3 C20orf202 CARD11 MPZL2 RPH3A CRY1 NTRK3 CDH18 PDZD2 MGARP NUGGC ERG ARSL IGIP RDH16 CGN SYNGR1 KIAA1217 RFX2 MBOAT2 CELF4 CLMP NSG2 SASH1 PLEKHA1 IGSF23 NDUFAF6 ITGAM CCL4 SIRPB2 DRC3 EDEM1 MASP1 ANKRD46 AP1S3 IL27RA CYP4F22 GJB2 CRACD IRF2BPL NRP2 PSG3 SLC2A9 CLIC5 ACKR3 THNSL2 NUMBL SLC22A3 MAF SPR GFI1B KIRREL3 TGFBRAP1 TMEM131L SH2D4A SLC43A1 MIPEP RFX4 ISG20 IYD ZNF786 KCNN3 USP31 LUZP2 TACC1 SLC16A14 SLC16A7 DACT1 CLEC4M SNCA HS6ST1 CARD18 RBBP8NL APCDD1 SEMA6D CCSER1 LRRC18 PTPRF CCL22 ABHD15 CCDC163 EPB41L3 GOLGA8J TRPM8 NEURL3 GOLM2 RCSD1 BICD1 DYSF ZMAT4 TNK2 TSEN2 GLDC RBM24 SLC1A3 EML1 WDR17 MRM1 ZNF366 CLXN FOXB1 SNX32 WSCD2 AKAP14 KLHL29 PRKG1 MEX3B BTBD9 ACSL6 C1orf94 MSANTD1 INSYN2B S1PR3 TMEM270 ARL4C ENPP6 SYNE1 LYN ARHGAP24 MMRN1 ZDHHC14 THSD4 ARHGAP25 HTR5A CXCR1 SMOC2 SORL1 TTLL11 PLAU NNMT RASD2 AMOTL1 SLC35F3 TMCO4 CYRIA GALNT17 TJP1 KHSRP SLC2A7 MC2R NEUROD6 FREM3 MYOF RPTN TSHZ1 HABP2 KCNH2 GTSF1L ANKRD29 PALM2AKAP2 TNR PDGFRA C8B SIGLEC15 C10orf90 ECRG4 GPR139 STARD13 STEAP1B LRFN1 IL36RN GPRIN3 IPO5 XDH IL17D CSMD2 PLEKHM3 MEX3C REG4 DCLK1 FECH HYDIN RAPGEF4 CLEC7A SYNDIG1 LCT GJC3 GAB3 LYZL2 SLA FCRL1 CCR4 ABTB3 FOXI3 DUSP4 CDNF TAS2R41 BOD1L2 CAP2 GPD1L SPATC1 NEDD4L MPPED1 TNFSF15 SCRG1 G6PC1 TMEM176A DNM1 KCNS2 JPH1 TMEM45B GFOD1 ARSD

Column: 41556_2024_1475_MOESM3_ESM.xlsx-Supplementary_Table_9-Supplementary_Table_9_Expression_level_of_OTX2_targeted_genes_n_999_related_to_Figure_6
Genes (768): RASSF1 TXK C2CD2L HAS3 KCNE3 TMEM115 LRP2BP NXF3 MEIG1 WFDC11 RPA4 CATSPER3 TACSTD2 HOXA2 TNK1 CLDN19 CCDC183 PHYHIPL LSR DET1 SLC35F4 ANKRD13B CFTR BCL2L10 ERICH5 NDP BTG2 TTC39A SLC25A48 KRT8 CRB3 CEBPA SLC46A1 TDO2 RESP18 RAB36 ENC1 CGREF1 FHL3 ACSS1 NDST1 INTS15 RHBDD3 PXN ZBTB8A H4C9 KCNA1 SLC6A13 MSANTD2 GNG2 OSR1 P4HB FHL2 NOC2L ESRRB HP DDIT4L CHRM4 RBFOX1 RECQL LPAR2 RHEBL1 RHCE LPCAT3 PPA1 GPATCH1 CCDC87 LYG2 CD101 PAQR4 CAPN5 CCDC85A HNF1B ARMC9 APOD ALG3 MAP1A DDX52 ABHD4 TMEM63A AVIL PHLDA3 SLC7A3 ESX1 PLAC8 LIME1 HESX1 PROK1 ACE2 TPPP3 CYRIA LAMA3 FBXL17 RELL1 SURF4 PIGH GALNS ADPRHL1 MAB21L2 FBXW9 NODAL TMEM45B TRPV3 GET3 POMT2 OLFM3 BCL2L12 HSPE1 CFP TXNDC15 ANKRD40CL F13B PYGO1 RAB11B HSP90AB1 FGR ATP6V0E2 PMP22 C2orf66 LDLRAD4 TBC1D14 NR2E1 PPIB CA2 CCDC60 ADAM19 GPR22 SGPP2 DNAJC22 NEK8 C5AR1 CCNE2 CRYGB WLS BCKDK KLHL32 ZNF234 PATE3 ADAMTS1 CAV1 ECRG4 CTNNB1 NR0B1 ZGLP1 CTNS ANXA1 SERPINE1 TPRN ZC3H7B PRSS21 CNTFR TNFSF13 ENO1 PSORS1C2 NFE2L3 ATP1A1 POU4F2 LRFN3 KCNJ3 BSG SHISA2 STIM2 OTX2 MLST8 NCF2 ADRM1 GGT7 SRPRB STAC SLC8B1 PHLDB2 FASTKD4 ADTRP MEPE NPY AK4 EXOC3L2 PHACTR3 GAPDH GPR87 SLC10A5 TLCD3A SIRT2 ANKDD1A SF3B4 LAMA4 FAM50B EVC ZNF491 SLC12A6 DDTL DALRD3 PRR19 PSMA8 LRRC56 MICALL2 TAF7L ARMC5 TLCD4 GRHL1 SH3GL2 NFKBIE DIRAS3 RASSF9 SEPHS1 EN1 NTS SLC35H1 OSR2 DOLK SELL HMOX1 GRM4 RTN1 KLHDC4 TFF2 GABRE LRRC46 ANKRD1 ATP6V0A4 SDR16C5 DERL2 KCNG1 CYP26C1 ABI3BP BRICD5 SLPI CYP1B1 CD300LG B4GALT7 IL36G PRSS23 LRRC32 IDH1 ANKRD31 SYBU CALHM6 SCGB3A1 POFUT1 PODXL2 GAS2 ECSCR DYNC2I2 DLG4 CNTN2 CHRNA9 HMGN2 DEDD2 CXCL11 LAS1L CFAP206 GTF3C5 REELD1 GSTM3 HOXB6 SHOX2 LIPK REXO1 ZDHHC6 HPR KLHL13 DDX1 CDC42SE1 CLEC18A EPPIN TMEM233 C2orf92 APH1A FREY1 AZGP1 IL31 IL6 HTR2B ABCA1 SLC27A2 MAML3 ROPN1L VGLL2 ITPA TMEM161A PSMD3 HYAL3 NTF3 ARID5A PDZD9 ACSF3 FOXH1 SPMIP2 PHC2 ILKAP RNF148 TSR2 CASP7 CPB2 PLAGL1 KCNH7 CBR1 PTHLH ANKS3 ILK CSRP1 EFCAB8 IL1R1 ADAMTS20 FTSJ1 BARX2 SLC25A10 GRIN2B SLITRK1 ANKRD23 TCEA3 SMPDL3A ANKRD36 CYSRT1 DERL3 TPH2 CSPG5 CYP2E1 TDRD7 TGFBR3 PCBP4 ABCA4 ROM1 TPSG1 RITA1 CACNB1 CFAP221 JMJD8 KCNMB2 RNF26 GBP2 TMEM259 OLIG1 SLC35B2 TEAD4 TBC1D22A CELF6 THEM4 ACHE DNAJC5G C1orf174 PCDHGB7 TRIL RARB SLC14A1 EPHA2 MCM10 ZNF713 AMPD1 IL6R CNIH3 BATF3 AIPL1 EDNRB PRSS1 FAR2 CTSA PLA2G3 CRLF1 UBALD1 LEAP2 DBX1 CCDC17 KLK12 DUSP4 PRDM1 SLCO4C1 NT5E MUCL1 PTGDR NUTF2 NCOA5 FBXO4 TBC1D2 SFN FAM111B CLDN7 B3GLCT RSPH14 SERPINH1 SHLD3 PLLP ALKAL1 ITGAM TAGLN FADS6 PRSS36 INTS14 SLC25A17 SLC68A1 ITGA5 BST1 NHERF2 IL15 DENND2B KCNV1 UGDH COX7A1 CNDP2 ZFP36 ERCC5 PRSS41 ARMC6 GGACT AKR7L EGFL7 RSPO3 OR1Q1 STIP1 FBXO40 CXCL16 SLC26A6 SLC2A8 BID NPIPB2 KIFAP3 FMO5 MAGIX BEST2 SLC19A1 FOSL1 SPATA31C1 NR1I3 SHISAL2B RLN3 ATP5MC3 PUS7L ENPP6 ULK3 CD68 MAEA PITX3 OXTR KCTD4 REEP1 SARS2 LIG3 AMDHD1 NEDD9 PON1 KCNK9 SNRPB CPNE4 ZNF76 PTPRM SDS TBCE C8orf34 SFXN4 R3HCC1 ASCL1 MCF2 ANKMY1 GPR108 PATE2 MSTN FGF9 INO80E CYP51A1 NRN1L FJX1 TMEM86B OAF TRAF3IP2 TOP3B S1PR5 EMX1 SLC22A2 RARA C8orf89 RAB5C SLC8A2 MEIS1 ESYT3 ALG12 LEKR1 ACER1 CALB2 SNX31 PTPRO MCOLN1 SYT11 RAB31 SCAMP2 PCDHGC3 TSPAN18 PDIA4 LAT2 MSTO1 CHIA PPFIBP2 LRFN4 SYNGR4 TEX11 GDF3 AP5Z1 GSS MAP2K3 DUSP6 CERKL P3H1 CXorf65 PROX1 GSG1 SPA17 ACMSD TUBB1 GREB1 PRR20G FBXO6 ACTA1 TPH1 IVD RMC1 UNKL RRP1 TNFRSF21 PCED1B CYTIP RTL10 MYADM EVPLL FGF8 SGTA HSPD1 FBXW5 CHST5 COL7A1 RIMKLA RBMXL1 MVK MEF2D AP2M1 OR5AU1 SAG KLHDC8B MYL10 TGFB3 TRAM2 SLC75A1 MINAR1 FYB2 B3GALNT1 CXCR4 TMC6 CLPTM1 EIF5A FAM86B2 RBM47 EIF2S3B ARHGAP20 BSCL2 DEGS2 CD48 PTGR3 KLHL25 GALNT14 ANGPTL1 NDN TMEM74B HIGD1C CNNM1 MDFIC MYO7A SPINK14 SPEGNB KLHDC1 CEACAM21 BNC1 ADGRG7 HAS2 ABCA6 SELPLG MMP14 SPATA31H1 GDA SLC52A2 ATP2A1 EFR3B CST6 SGSM3 RASGRP3 RGL1 ANXA3 RCE1 EEPD1 MGP KCTD13 ACSM4 TMBIM1 NEK5 CYP26A1 MLF2 ERCC3 PCDH1 AOX1 TMEM106C WDR31 HENMT1 SCN4B LEFTY1 ULBP2 KEAP1 RSPH1 SLC22A7 CCDC92 RAD9A DRC5 ADAM15 TMEM89 FGF1 LCP2 ALG1 PCP4 PHAF1 TUBB8B ETNPPL F2 DRC2 NFKBID LTA SLC45A1 AGMAT DEF6 LYG1 NOL3 TESC PADI2 GALK1 CHLSN CCN1 HRG ACTC1 CRYBB1 IMPDH1 TOMM34 WBP2 CLEC6A MXD1 PRSS50 ZNF341 PER2 SYNM ELAC2 TRIM49C AANAT COL17A1 CYP19A1 KCNS3 WDR90 RNH1 ALLC TMEM39B PTDSS1 AAMP HDC PKHD1L1 MILR1 GPR15LG KCNA5 TMEM109 GGTA1 TMEM79 CDK2 TMEM150A CCBE1 ESAM E2F8 SLC29A1 EGLN3 RERG C22orf23 C19orf38 GHRH CPO BTBD9 TP53 HYPK MAF1 SCYL1 ZNF709 SSNA1 CYP2C18 BRMS1 FKRP C7orf33 RGN AKR1D1 TRIP13 COMMD5 EHD4 CGA ZNF583 ST3GAL5 JOSD2 TTR HOATZ HDX URM1 ODAM FAM237A TUBD1 CCNG2 ARMCX1 CCDC83 CLN3 EPHB1 SYCE1 VPS41 FOXJ1 HYAL2 HSPA6 BRINP1 TRUB2 LGR5 SZRD1 DLAT NPY1R PLA2G4C RTP3 KRT18 AGMO GPR3 AP1S3 TNMD ASB9 RHOC ADAP1 NRN1 TTC9 MYD88 SLC2A1 CPLX3 EXT2 GPAT4 MCTP2 GPAA1 GUCY1A1 SCUBE2 PNMA2 H2BC12L AMHR2 SLC16A13 HELT TRIM58 ASIC2 XAGE3 ARHGAP6 COMP AQP3 TENM2 EFCAB7 TEX35 FAM81A PDE6H GJB3 TXNDC11 AGPAT2 C2orf80 WFDC8 CASP2 NKX6-2 PABPN1 ANKRD44 SPRED3 TGFB1 ELOVL4 ACAA1

Column: 41556_2024_1475_MOESM6_ESM.xlsx-ED_Fig_4a-Unnamed_2
Genes (10): TDG TET2 DNMT1 DNMT3L UHRF1 TET1 UHRF2 DNMT3B TET3 DNMT3A

Column: 41556_2024_1475_MOESM6_ESM.xlsx-ED_Fig_4b-Unnamed_2
Genes (6): TET3 DNMT1 TET2 UHRF1 UHRF2 DNMT3B
